Paper: PMC4946961
Source: Rummagene, which extracts columns of genes from supplementary tables. Genes are given as human symbols even where the study used another organism, and not in the table's order.

Column: NIHMS775466-supplement-supp_table2.xlsx-TableS2A_csv-Gene
Genes (408): ACTB, ACTG1, ACTN4, AHCY, AK2, ANP32B, ANXA2, ANXA5, AP1B1, AP2B1, APP, ARCN1, ARF1, ARPC3, ATIC, ATP1A1, ATP2A2, ATP5F1A, ATP5F1B, ATP5F1C, ATP5PF, ATP5PO, ATXN2L, BCAP31, BCOR, BSG, BTF3, BUB3, BZW1, C5orf15, CALR, CANX, CAPNS1, CAPRIN1, CBX3, CBX5, CCNB1, CCT2, CD164, CDC123, CDC20, CDC42, CFAP298, CFL1, CHAF1B, CHCHD2, CKB, CLTC, CLU, COCH, COPA, COPS3, COPS6, COX4I1, COX5A, COX6A1, COX6B1, COX7C, CS, CSDE1, CSNK2A1, CYCS, DDB1, DDOST, DDX1, DEGS1, DEK, DLD, DNAJC14, DNM1L, DSP, DYNLL1, EBNA1BP2, ECI2, EEF1A1, EEF1B2, EEF1G, EEF2, EIF1, EIF1AX, EIF2S1, EIF2S3, EIF3B, EIF3C, EIF3CL, EIF3K, EIF3M, EIF4G1, EIF4G2, EIF5, EIF5A, EIF5AL1, ELAVL1, ELOB, ENAH, ENO1, ETF1, ETFA, EZR, FASN, FAU, FDFT1, FKBP4, FLNA, FMC1-LUC7L2, GAPDH, GART, GHITM, GK, GLA, GLRX3, GLUL, GNAS, GOT2, GPI, GPS1, GSPT1, GSTO1, H1-2, H1-4, H2AC11, H2AC19, H2AZ1, H3-3A, H3-3B, H3C14, H4C14, HACD3, HCFC1, HDAC1, HDAC2, HDLBP, HLA-C, HM13, HMGCS1, HMGN2, HNRNPA1, HNRNPA1L2, HNRNPAB, HNRNPD, HNRNPDL, HNRNPU, HPRT1, HSD17B12, HSP90B1, HSPA4, HSPD1, IARS1, IARS2, IPO5, IPO7, ITGB1, KARS1, KDM1A, KHSRP, KIF5B, KPNA2, KPNB1, LAMC1, LAMP2, LBR, LDHA, LDHB, LGALS3BP, LMAN1, LMNB1, LSM14A, LUC7L2, MAGT1, MAP4, MATR3, MCCC2, MCM4, MCMBP, MIF, MORF4L1, MRPL28, MRPL42, MRPS15, MRPS34, MYH9, MYL12B, NACA2, NAE1, NAP1L1, NCOA4, NDUFB11, NDUFS2, NDUFS5, NDUFS6, NME1, NME1-NME2, NME2, NOC2L, NOMO1, NOMO2, NOMO3, NRDC, NSUN2, NUTF2, OCIAD1, P4HB, PA2G4, PABPC1, PAF1, PARK7, PCBP2, PCLAF, PDCD5, PDHA1, PDIA3, PDIA4, PDIA6, PEG10, PFDN5, PFKP, PFN1, PGAM1, PGD, PHB1, PKM, POMP, POTEE, POTEF, PPA1, PPIB, PPIF, PPM1G, PPP1CC, PPP2CA, PPP2R1A, PPP2R2A, PRDX2, PRDX3, PRDX4, PRDX6, PRKAR1A, PRKCSH, PRMT1, PRMT5, PRPF19, PSIP1, PSMA6, PSMA7, PSMB2, PSMC3, PSMD11, PSMD2, PSMD4, PSMD7, PSMD8, PSMG1, PTBP1, PTGES3, RAB11A, RACK1, RAD21, RAN, RANBP1, RBBP4, RBBP7, RDX, RNPS1, RPL10, RPL11, RPL12, RPL13, RPL13A, RPL14, RPL15, RPL17, RPL17-C18orf32, RPL18, RPL18A, RPL19, RPL21, RPL27, RPL28, RPL29, RPL3, RPL31, RPL32, RPL34, RPL35, RPL35A, RPL36, RPL37A, RPL38, RPL39, RPL4, RPL5, RPL7, RPL8, RPLP0, RPLP1, RPLP2, RPN1, RPN2, RPS10, RPS10-NUDT3, RPS11, RPS12, RPS15A, RPS16, RPS18, RPS19, RPS2, RPS20, RPS21, RPS23, RPS27A, RPS4X, RPS5, RPS6, RPS7, RPS9, RPSA, RPSA2, RRM1, RRM2, SAE1, SAP18, SARNP, SDHA, SDHC, SEC23B, SERF2, SET, SF1, SF3A1, SHMT2, SKP1, SLC1A5, SLC25A3, SLC25A5, SMARCA5, SMARCC1, SMC3, SND1, SNRNP40, SNRPA1, SNRPD3, SNU13, SRP14, SRP9, SRSF1, SSRP1, ST13, STMN1, SUMO2, SYAP1, TAGLN2, TARS1, TBCA, TCP1, TFAM, TIMM50, TKT, TM9SF2, TMBIM6, TMPO, TOMM20, TOP2B, TPI1, TPM3, TPT1, TRAP1, TRIM28, TRRAP, TUBB, TUBB2A, TUBB2B, TUBB3, TUBB4A, TUBB4B, TYMS, U2AF1, UBA1, UBA2, UBA52, UBB, UBC, UBE2D3, UBE2I, UBE2N, UQCRFS1, USP1, USP14, USP22, USP9X, VARS1, VBP1, VCP, VDAC1, VDAC2, VDAC3, VIM, WNK1, XPO1, YARS1, YBX1, YME1L1, YWHAB, YWHAQ, YWHAZ, ZFR, ZNF703, ZNF711

Column: NIHMS775466-supplement-supp_table2.xlsx-TableS2B_csv-Gene
Genes (376): ABCB1, ABCF1, ABRAXAS2, ACIN1, ACOT1, ACOT2, ADGRV1, ADH5, AKAP8L, ALMS1, ANKHD1, ANKRD11, ANKRD26, APTX, ARGLU1, ARID5B, ASPM, ATAD3B, ATAD5, ATL2, AUP1, BBS10, BCCIP, BCLAF1, BMS1, BORA, BRD1, BRD8, BUB1, C14orf119, C1orf35, CBLL1, CCAR1, CCDC14, CCDC66, CCNK, CCNL1, CCNL2, CDC16, CDK11A, CDK11B, CDK16, CEBPZ, CENPE, CENPF, CEP152, CEP192, CEP295, CEP97, CHD2, CHD6, CHD9, CIRBP, CIRSR, CKAP2L, COQ7, COX8A, CPAP, CRNKL1, CSTF2T, CSTF3, CUX1, CWC22, CWF19L1, CWF19L2, DAAM1, DCTN6, DDX11, DDX18, DDX24, DDX41, DDX52, DDX55, DHX38, DHX9, DIDO1, DIS3, DLGAP5, DMAC1, DNTTIP2, DST, DYNC1H1, EAPP, ECT2, EIF4A2, EIF4E, EIF5B, EPG5, EPHA4, EPHA7, ESF1, ESPL1, EXPH5, FAM111B, FAM32A, FANCA, FANCD2, FASTKD2, FASTKD3, FBXO38, FBXO5, FCF1, FCHO2, FNDC3A, FOXM1, FUBP1, G2E3, GCC2, GIGYF2, GIN1, GOLGA3, GON4L, GPATCH2, GRPEL2, GTPBP1, GTSE1, H1-3, H2AC7, H2AC8, HAUS5, HDAC3, HERC1, HES1, HEXIM1, HLCS, HMGB3, HMGXB4, HMMR, HNRNPA3, HNRNPM, HOXA11, HOXB2, HP1BP3, HYPK, IFIT5, IST1, ITGAE, KAT6A, KHDC4, KIDINS220, KIF15, KIF18A, KIF20B, KMT2C, KMT2E, KNL1, KNTC1, KRI1, LARP7, LARS1, LENG8, LEO1, LIN9, LLPH, LRRC40, LSM3, LSM7, LUC7L3, MACF1, MASTL, MCM10, MCM6, MDC1, MDN1, MED6, METTL14, METTL16, MFAP1, MGA, MGME1, MID1, MIER1, MKI67, MLH3, MOCS3, MOV10, MPDU1, MPHOSPH9, MRPL13, MRPL47, MRPL50, MRPS25, MTBP, MTCH1, MTERF1, MTO1, MTPAP, MTREX, N4BP2L2, NAF1, NARS1, NASP, NBPF1, NBPF10, NEMF, NFX1, NIF3L1, NISCH, NOC3L, NOL11, NOL8, NRDE2, NSL1, NSRP1, NUDT12, NUFIP2, NUP35, NUSAP1, NVL, NXF1, ODR4, OFD1, OGFOD1, OGT, PARP8, PAXBP1, PAXX, PCNT, PDCD11, PDHB, PET100, PFDN4, PHF20, PIEZO1, PIK3C3, PIN4, PLA2G4A, PMF1, PMF1-BGLAP, PMPCB, PNISR, POLA1, POLE, POLE2, POLK, POLR1A, POLR2B, POLR2F, POLR2J2, POLR2J3, POLR3A, PPIL2, PPP2R5C, PPRC1, PPWD1, PRDM2, PRP4K, PRPF18, PRPF3, PTCD3, PTRH2, PUS7L, PYM1, RAD51AP1, RADX, RAF1, RANBP3, RANBP6, RBM12B, RBM15, RBM33, RBM34, RBM5, RBM6, RBM8A, RGPD4, RIOK2, RNF6, RPGRIP1L, RPL22L1, RPL23, RPL7L1, RPP30, RSBN1, RSRC1, RSRC2, SAFB2, SART1, SART3, SAT1, SERINC1, SETD5, SF3B1, SHCBP1, SLC25A17, SLC30A6, SLC4A1AP, SLF2, SLFN13, SLU7, SMARCAD1, SMARCE1, SMC2, SMC4, SMG8, SNIP1, SON, SPEN, SRFBP1, SRSF10, SRSF5, SUV39H1, SUV39H2, SYF2, TAF1D, TBC1D15, TBC1D23, TBCC, TEFM, THOC2, TMEM259, TNPO2, TOPORS, TRABD, TRAPPC13, TROAP, TSLIG1, TSPYL2, TTC14, TTC33, TTK, UBA3, UBAP2, UBR4, UMPS, UPF2, UQCRH, USPL1, UTP14A, UTP18, UTP25, UTP3, WASHC1, WDCP, WDR19, WDR33, WDR6, WRAP53, WSB1, XAB2, XPC, XRCC4, YJU2, ZBTB21, ZC3H13, ZCCHC17, ZCCHC8, ZEB1, ZFC3H1, ZFX, ZKSCAN8, ZMYM1, ZMYND8, ZNF155, ZNF207, ZNF217, ZNF222, ZNF225, ZNF226, ZNF227, ZNF234, ZNF24, ZNF33A, ZNF480, ZNF483, ZNF562, ZNF567, ZNF608, ZNF638, ZNF791, ZNF830, ZNF845, ZNG1A, ZNG1B, ZNG1F, ZNHIT1

Column: NIHMS775466-supplement-supp_table3.xlsx-TableS3A_csv-Gene
Genes (90): CRTAP, EEF1A1, EEF1D, EEF1G, EEF2, EIF2S3, EIF3F, EIF3H, EIF4B, HNRNPA1, HNRNPA1L2, NAP1L1, NOP53, RABGGTB, RACK1, RPL10, RPL10A, RPL11, RPL12, RPL13A, RPL14, RPL17, RPL17-C18orf32, RPL18, RPL18A, RPL19, RPL21, RPL22, RPL23, RPL24, RPL26, RPL27A, RPL28, RPL29, RPL3, RPL30, RPL31, RPL32, RPL34, RPL35A, RPL36A, RPL36A-HNRNPH2, RPL37, RPL37A, RPL39, RPL39L, RPL4, RPL5, RPL6, RPL7, RPL7A, RPL8, RPL9, RPLP0, RPLP1, RPLP2, RPS10, RPS10-NUDT3, RPS11, RPS12, RPS13, RPS15A, RPS16, RPS17, RPS18, RPS19, RPS2, RPS20, RPS21, RPS23, RPS24, RPS25, RPS26, RPS27, RPS27A, RPS28, RPS29, RPS3, RPS3A, RPS4X, RPS5, RPS6, RPS8, RPS9, RPSA, RPSA2, SLC25A6, TPT1, UBA52, VIM

Column: NIHMS775466-supplement-supp_table1.xlsx-TableS1A_csv-Gene
Caption: saw that RocA sensitivity varied widely across different transcripts (Figure 1a and b and **Supplementary Tables 1a and b**)
Genes (285): ABCE1, ACACA, ACTB, ACTN4, ACTR2, ADAMTS1, ADSS2, AHSA1, ALDH18A1, ALDH1A2, ANKRD17, ANP32B, ANXA6, APLP2, APP, ARF1, ARPC2, ASPM, ATP1A1, ATP1B3, ATP5MC3, ATP5MK, BAG6, BCAP31, BCLAF1, BRD2, BTF3, BUB3, CACYBP, CALM1, CAND1, CANX, CAP1, CAST, CBX3, CCDC47, CCNA2, CCT2, CCT4, CCT6A, CCT7, CDC20, CDC25B, CDC27, CDC42, CDK1, CENPF, CHD4, CKAP2, CKAP5, CLPTM1, CLTC, COCH, COPS2, COPS3, CORO1C, COX6B1, COX7C, CPSF2, CSDE1, CSE1L, CSNK2A1, CSNK2A3, CYP51A1, DDOST, DDX1, DDX17, DEGS1, DEK, DHCR24, DHX9, DLAT, DLD, DLGAP5, DNAJA1, DOCK7, DRG1, DSTN, ECI2, EFTUD2, EIF1AX, EIF2S2, EIF2S3, EIF3A, EIF3B, EIF3M, EIF4G2, EIF5A, EIF5AL1, ELAVL1, ENO1, ERH, ETFA, EZR, FASN, FBL, FMC1-LUC7L2, FSCN1, G3BP1, GART, GDI2, GHITM, GLUD1, GLUL, GNAS, GRAMD1A, GSPT1, GTF2I, H2AZ1, HACD3, HAT1, HDAC2, HDLBP, HELLS, HLTF, HM13, HMGA1, HMGB1, HMGB2, HNRNPA2B1, HNRNPC, HNRNPF, HNRNPH1, HNRNPK, HNRNPL, HNRNPU, HNRNPUL1, HSP90B1, HSPA1A, HSPA1B, HSPA4, HSPA4L, HSPE1, IGF2BP1, IPO7, ITGB1, JPT1, KDELR1, KHSRP, KIF11, KPNA2, KPNB1, LARP1, LARS1, LBR, LDHB, LGALS3BP, LMNB1, LRRC59, LSM14A, LTA4H, MAD2L1, MAP1B, MAPK1, MATR3, MCM4, MCM7, MDH1, MKI67, MORF4L1, MRPL13, MSH2, NAMPT, NAP1L1, NARS1, NASP, NCAPD2, NCAPG, NDUFA12, NONO, NPM1, NSUN2, NUCKS1, NUDC, NUP107, NUP153, OCIAD1, OLA1, PA2G4, PARP1, PCBP2, PDCD5, PDHA1, PFN1, PHB1, PLS3, POLR2A, POMP, PRC1, PRMT1, PRP4K, PRPF19, PRPS1, PRRC2C, PSIP1, PSMA1, PSMA4, PSMA7, PSMB2, PSMC5, PSMD12, PSMD6, PTGES3, RAC1, RACK1, RAD50, RAE1, RAN, RANBP1, RARS1, RBBP7, RBM39, RBMX, RBMXL1, RIF1, RPA1, RPL12, RPL18, RPL24, RPL7, RPS19, RPS20, RRM1, SCD, SEC23B, SET, SF1, SF3A3, SF3B3, SF3B6, SLC16A1, SLC25A3, SMC4, SNRNP200, SNRNP70, SNRPA, SNRPC, SNRPD1, SNRPD2, SORT1, SRP14, SRRM2, SRSF2, SRSF3, SSB, SSBP1, SSRP1, STIP1, STRAP, STT3A, SUGT1, SYNCRIP, TAGLN2, TFAM, TKT, TMBIM6, TMPO, TNPO1, TPM3, TPR, TPT1, TRIM28, TRRAP, TSPAN3, TUBB, TXN, TXNDC17, UBAP2L, UBE2N, URB2, VCP, VDAC2, VIM, VPS35, WARS1, XPOT, XRCC6, YBX1, YBX3, YWHAE, YWHAQ, YWHAZ, ZFR, ZMPSTE24, ZNF711

Column: NIHMS775466-supplement-supp_table1.xlsx-TableS1B_csv-Gene
Caption: saw that RocA sensitivity varied widely across different transcripts (Figure 1a and b and **Supplementary Tables 1a and b**)
Genes (296): ABCB7, ABCC1, ABCD3, ABCF1, ACO2, ACOT2, ACOT7, ACP1, ADI1, ADPRS, AIG1, ALDH2, ALDH7A1, ANXA2, AP1S2, APRT, ARL6IP4, ARNT, ARPC4, ARPC4-TTLL3, ASS1, ATIC, ATP5F1C, ATP5ME, ATP5MF, ATP6V1G1, B2M, BCAT2, BCCIP, BIRC5, BOD1L1, BOLA2, BRK1, C19orf53, C1QBP, C1orf35, C8orf33, CCDC86, CCNL1, CDC40, CDCA7, CHCHD1, CHCHD10, CHID1, CIRBP, CIRSR, CKMT1A, CKMT1B, CNIH1, COG8, COMMD4, COPRS, COPS6, COX4I1, COX6A1, COX7A2, COX8A, CPSF7, CTSC, CUX1, DDRGK1, DDX31, DDX52, DDX54, DLST, DNAJA3, DNTTIP2, DTYMK, DYNC1H1, DYNC2H1, ECH1, EDF1, EEF1D, EIF2A, EIF3F, EIF4B, ELOB, EMC10, EMG1, ERCC2, ERP29, FABP5, FAM50A, FAU, FLNB, FUS, GADD45GIP1, GANAB, GPI, GPS1, GPX1, GPX4, GRPEL1, GTPBP3, H2AC11, H2AC12, H2AC17, H2AC25, H2AC6, H2AC7, H2AC8, H2AX, H2BC11, H2BC12, H2BC13, H2BC15, H2BC18, H2BC21, H2BC5, H3C10, H3C14, H3C4, H4C16, HADH, HDDC2, HDGFL2, HES4, HMGB3, HOXA9, HOXC9, HYPK, ICMT, IFI30, IMP3, IRS4, IVD, KMT2A, KRI1, KRTCAP2, LDHA, LONP1, LSM2, LSM4, LSM5, LSR, LYRM2, MCPH1, MEA1, MEAF6, MED27, MESD, METTL2A, METTL2B, MGST1, MIA3, MINPP1, MLXIP, MMS19, MORC3, MPDU1, MRPL12, MRPL14, MRPL20, MRPL21, MRPL23, MRPL32, MRPL38, MRPL4, MRPL44, MRPL52, MRPL54, MRPL9, MRPS14, MRPS18B, MRPS26, MRPS27, MRPS35, MTCH2, MTHFD2, MZT2A, MZT2B, NAA20, NAA25, NDUFA13, NDUFA2, NDUFA7, NDUFA9, NDUFAB1, NDUFAF3, NDUFB1, NDUFB5, NDUFB9, NDUFC1, NDUFS6, NDUFS7, NDUFS8, NDUFV3, NENF, NHP2, NIPSNAP1, NME4, NUP205, NUP54, OBI1, PABPN1, PCCB, PDCD2L, PDCD6, PERP, PGD, PIGT, PNPO, PODXL2, POLR2L, PPA2, PPIB, PSAT1, PSMB5, PSMB7, PSME1, RAB13, RAB8A, RABAC1, RABGGTB, RAC3, RAD23A, RAVER1, RBX1, REEP2, RHPN2, RNF187, RPA3, RPAP2, RPL23, RPL28, RPL3, RPL30, RPL36A, RPL36A-HNRNPH2, RPL39L, RPL41, RPP30, RPS13, RPS15A, RPS2, RPS26, RPS28, RPS3, RPS3A, RPS9, RRM2, RRP1, SARS2, SAT1, SDHA, SEC61B, SELENON, SERF2, SHKBP1, SIGMAR1, SIN3B, SIVA1, SLC25A10, SLIRP, SPC24, SRI, SRP19, SRP68, SRPRB, SRSF9, SUCLG1, SUMF2, SUPV3L1, TAF1, TCOF1, TIMM50, TIMM8B, TM9SF4, TMA7, TMED4, TMEM256, TMX2, TOMM22, TRUB1, TSR1, TXNDC15, UBC, UBE2V1, UMPS, UQCC2, UQCRB, UQCRH, UQCRQ, URB1, VAMP3, VCL, VIRMA, WASHC1, WDR4, XBP1, YARS2, YJEFN3, ZNF593, ZNHIT3, ZXDC, ZYG11A

Column: NIHMS775466-supplement-supp_table1.xlsx-TableS1C_csv-Gene
Caption: saw that RocA sensitivity varied widely across different transcripts (Figure 1a and b and **Supplementary Tables 1a and b**)
Genes (16): BRD2, FDPS, HDGF, HNRNPC, HNRNPF, HSPA1A, HSPA1B, KPNB1, LAPTM4B, NONO, NUCKS1, PTGES3, RANBP1, RBBP7, SET, ZNF711
